Gene lists read by software from the paper's tables and supplementary files (Rummagene). Names were converted to human gene symbols, whatever the organism studied; row order is not kept.

Genes (7): BDNF, CRH, CRHR1, CRHR2, FKBP5, NR3C2, YWHAZ
Column: fnbeh-09-00145.nxml--Gene
Caption: Green PCR master mix (Applied Biosystems, Life Technologies, Carlsbad, CA, USA). The expression of **1**  Primer sequencesYWHAZGRMRFKBP5CRHCRHR1CRHR2BDNFBDNFmOBDNFmNBDNFseq

Paper: PMC4450170
